Paper: PMC7545072
Source: Rummagene, which extracts columns of genes from supplementary tables. Genes are given as human symbols even where the study used another organism, and not in the table's order.

Column: fgene-11-530915.nxml--S_cerevisiae
Caption: novel C. glabrata protein, CAGL0G06710g, designated ORI1 (Oxidative stress Resistance Increased) for this work, (**Table 1**)  Candida glabrata genes identified in ORFeome screenVPS28TRX3SPR6SNT309RPS3RPB7RMI1HAT1GPD2GPD1CET1BRX1
Genes (7): GPD1, GPD2, HAT1, POLR2G, RMI1, RPS3, VPS28
